Paper: PMC12256325
Gene lists read by software from the paper's tables and supplementary files (Rummagene). Names were converted to human gene symbols, whatever the organism studied; row order is not kept.

Column: mmc1.pdf-0-nd
Genes (5): LGALS1, COL1A2, PLAU, IL6, SERPINE1

Column: mmc1.pdf-15-SYMBOL
Genes (25): COPB2, SKIDA1, HS3ST1, TNIK, SPARC, SULF2, MECOM, ABCC4, CCL2, ITGBL1, INPP4B, PLK2, BIRC3, CDH15, GLIS3, PLA2G4C, ALDH1L1, PRKACB, GNAS, CAPS2, ZDHHC11, FGF2, TFPI, MGLL, PRSS23
